Paper: PMC5423635
Gene lists read by software from the paper's tables and supplementary files (Rummagene). Names were converted to human gene symbols, whatever the organism studied; row order is not kept.

Column: pone.0177224.s003.docx-0-Gene_symbol_alternative_symbol
Caption: of 57 genes analyzed in this study with the corresponding descriptions is reported in **S1 Table**  List of genes tested by qRT-PCR.Genes are divided into three groups: (1) pro-inflammatory immune response; (2) neuroprotective and anti-inflammatory; (3) histone deacetylases and histone acetyltransferases.(DOCX)  Click here for additional data file
Genes (52): CSF1R, PDGFRB, IL4, IL18R1, PDGFRA, TBP, CD200R1, EGF, CASP1, IL6, TLR4, IL18BP, P2RX7, IL1RN, MANF, PDGFB, CNTFR, IL18, HDAC4, TXNIP, PDGFA, IL13, TGFB1, SIRT2, HDAC6, IGF1, MYD88, HDAC2, PTGES, IRAK4, TRAF6, TNF, IL10, IL1R2, FGF2, NLRP3, HDAC3, VEGFA, HDAC5, HDAC1, HDAC9, FGFR1, EP300, SYK, EGFR, CD74, IL1B, CX3CR1, TAF1, SIRT1, TGFB2, IL1R1

Column: pone.0177224.s004.docx-0-Antigen_species
Caption: 1:300; Molecular Probes, Eugene, OR. Validated primary antibodies used for IHC are listed in **S2 Table**  List of primary antibodies successfully used in the current study.(DOCX)  Click here for additional data file
Genes (9): AIF1, IL18, PYCARD, IL1B, IL1R1, NLRP3, IRAK4, TLR4, IL18R1
